Gene lists read by software from the paper's tables and supplementary files (Rummagene). Names were converted to human gene symbols, whatever the organism studied; row order is not kept.

Genes (908): A2M, ABCA8, ABCC1, ABCC8, ABCE1, ABCG2, ABI3BP, ABLIM2, ACACB, ACADS, ACAT1, ADAM15, ADAMDEC1, ADAMTSL1, ADCY3, ADCY9, ADH1B, ADH5, AGAP3, AGRN, AGT, AGTRAP, AHCY, AHCYL2, AHNAK, AJUBA, AKAP19, AKR1B10, ALDH3A1, ALG3, ALPI, ANK3, ANKRD10, ANKRD44, ANKS6, ANLN, ANPEP, AP3M2, AQP8, ARFGEF3, ARHGEF6, ARMC10, ARRB1, ARRDC4, ASAP3, ASCL2, ASNS, ASPA, ATAD2, ATAD3B, ATIC, ATP5F1A, ATP6V1C2, ATP6V1F, ATP9A, ATRIP, AURKB, AXIN2, B3GALT5, BACE2, BCAP31, BCAR3, BEST4, BHLHE40, BIRC3, BMP3, BMP4, BMS1, BOP1, BRAT1, BRCC3, BRIX1, BTNL3, BUB1, BYSL, C11orf86, C1QA, C1orf115, C22orf39, CA1, CA2, CA4, CA7, CABLES2, CACNA1D, CAD, CADM3, CADPS, CALCOCO2, CALM1, CALM3, CAPG, CAPN13, CARMIL3, CASKIN2, CBFB, CBX2, CBX3, CBX4, CCAR1, CCDC78, CCL24, CCN1, CCN5, CCNB1, CCNB1IP1, CCND1, CCNF, CCNH, CCT2, CCT4, CCT5, CCT6A, CCT8, CD177, CD36, CD7, CDC16, CDC20, CDC25B, CDCA4, CDH3, CDHR5, CDK1, CDK2, CDK20, CDK4, CDKN2B, CDKN3, CEACAM4, CEACAM5, CEACAM6, CEACAM7, CELSR1, CELSR3, CENPA, CENPE, CENPF, CEP250, CEP55, CEP85L, CFAP20DC, CFD, CFH, CGREF1, CHAF1B, CHGA, CHGB, CHI3L1, CHL1, CHP2, CHPF, CHTF18, CIDEB, CIMIP2C, CIP2A, CIPC, CIT, CITED2, CKAP2L, CKAP5, CKS1B, CKS2, CLCA4, CLDN1, CLDN23, CLDN8, CLEC10A, CLEC3B, CLIC1, CMSS1, CMTM6, CMTM7, CMTM8, CORO2B, CP, CPLX1, CPM, CPNE1, CPNE5, CPNE7, CPNE8, CPSF1, CPSF3, CPT1A, CPXM1, CRACD, CRACR2A, CREBRF, CSE1L, CSF1, CSNK1G2, CST1, CSTB, CXCL8, CYLD, CYTH2, DARS1, DCAF13, DDIT4, DDX21, DDX56, DENND2A, DENND5B, DGAT2, DHCR7, DHRS11, DHRS9, DIAPH3, DIO2, DKC1, DLGAP5, DNAAF5, DNAH14, DNAJB1, DNAJC2, DNAJC9, DNASE1, DNASE1L1, DOCK6, DPP4, DPY19L3, DSCAML1, DTNB, DTYMK, DUSP1, DUSP4, E2F1, EBNA1BP2, ECE1, ECE2, ECT2, EDIL3, EDN3, EDNRB, EFCC1, EFNA3, EHD1, EHMT2, EIF2A, EIF2AK1, EIF2S2, EIF3B, EIF3E, EIF4E3, EIF6, ENC1, ENO1, ENPP2, ENPP5, EPB41L3, EPHB3, EPHB4, EPHB6, EPOP, EPRS1, EPS8L1, ETFDH, ETHE1, ETV4, EXOSC5, EXOSC7, F13A1, FAM117A, FAM135B, FAM3A, FANCI, FARSA, FBLIM1, FBLN2, FGFRL1, FGGY, FGL2, FIGNL1, FLVCR2, FMNL2, FNDC10, FOLR2, FOXM1, FOXO1, FOXP4, FRMD3, FTH1, FTSJ1, FUT1, FUT8, G6PD, GAB3, GALNT5, GALNT6, GART, GCNT2, GCNT3, GDE1, GDF15, GET4, GFRA2, GFRA3, GFUS, GGCT, GID8, GIMAP7, GINS4, GIT2, GLTP, GMPS, GNA11, GNG2, GNG7, GNL3, GNPNAT1, GPM6B, GPR153, GPT2, GPX3, GRAMD1A, GRHL2, GRIN2D, GRINA, GSTM2, GSTO2, GSTP1, GTF2IRD1, GTF3A, GTPBP4, GTSE1, GUCA2A, GUCA2B, H1-2, HADHB, HAUS6, HAUS7, HBA2, HBB, HDAC9, HELZ2, HES6, HIGD1A, HJURP, HLA-DPA1, HLA-DPB1, HLA-DRB1, HLCS, HMGA1, HMGB1, HMGB3, HMGN1, HMOX1, HNRNPA2B1, HOXB8, HOXB9, HPDL, HPGD, HPSE2, HSD17B2, HSF4, HSP90AA1, HSP90AB1, IARS1, ICA1, IER3, IER5L, IFRD2, IGF1, IGFBP2, IL11RA, IL17RB, IL3RA, IL6R, ILF2, ILF3, IMPDH1, IMPDH2, INF2, INHBA, INTS1, INTS13, IPO4, IQGAP3, IRAK1, ITM2B, ITM2C, JAG2, JPH1, KAT2A, KAT2B, KBTBD2, KCNK6, KDELR2, KDELR3, KHDC4, KIAA0513, KIAA1549, KIF11, KIF15, KIF1C, KIF20B, KIT, KLF16, KLF8, KLK11, KPNA2, KRT18, KRT20, KRT80, LAGE3, LAPTM4B, LFNG, LGI4, LIFR, LILRB5, LIMK1, LMNB2, LPAR1, LPAR2, LRFN1, LRP8, LRRC8E, LRRN2, LSM5, LSM7, LSP1, LTB4R, LTB4R2, LYAR, LYVE1, MACC1, MAF, MAL, MANF, MAOA, MAP7, MAPK15, MAPK7, MCM10, MCM2, MCM3, MCM6, MCM7, MDFI, MEF2C, MELK, MELTF, MESP1, MET, METTL1, MEX3A, MFSD12, MKI67, MLXIP, MMP28, MMRN1, MOB3A, MOGS, MORC4, MORF4L2, MPHOSPH10, MPZ, MRC1, MRPL17, MRPL3, MRPL50, MRPL57, MS4A12, MS4A6A, MSH2, MSLN, MT1H, MT1M, MT2A, MTHFD1, MTHFD1L, MTHFD2, MTIF3, MUC12, MXI1, MYBL2, MYC, MYOT, MYZAP, MZT1, NAA38, NAAA, NAALADL1, NCAM1, NCAPD3, NCAPG, NCBP2, NCKAP1L, NCOA5, NDRG2, NECTIN4, NEURL1B, NFE2L1, NFE2L3, NKD1, NLGN4X, NMD3, NME1, NOC4L, NOD1, NOL6, NOLC1, NOP2, NOP56, NOP58, NPM1, NPY1R, NR3C1, NRXN1, NSMF, NT5DC2, NTMT1, NUCLEOLIN, NUP58, NUTF2, OAS3, OCIAD2, ORC4, ORC5, OSBP2, OTOP2, P2RX1, P2RY14, PA2G4, PACSIN2, PADI2, PAFAH1B1, PAFAH1B3, PAG1, PAQR4, PCGF3, PCK1, PCSK2, PCSK5, PDCD11, PDCD4, PDCD5, PDE9A, PDGFRA, PDK2, PDK4, PDLIM2, PDX1, PDXK, PER1, PERP, PFDN2, PFDN4, PFKFB4, PGM1, PHF14, PHLDA1, PHLDA2, PI16, PIGU, PIK3CD, PIMREG, PINK1, PKIB, PKMYT1, PKNOX2, PLAAT4, PLAC8, PLAUR, PLCD1, PLCE1, PLCH1, PLEKHG4, PLK1, PLP1, PLPP1, PLPP3, PLXNA1, PLXNA3, POC1A, PODXL2, POFUT1, POGK, POLD2, POLR1B, POLR1D, POLR1F, POMP, POP7, POU2F2, PPA1, PPARGC1B, PPIA, PPM1G, PPM1H, PPP1R14B, PPP1R16B, PPP2CB, PPP3CC, PPRC1, PRC1, PRDX4, PRDX6, PREB, PRKACB, PRKAR2B, PRKCB, PRMT5, PRRT2, PRSS12, PRSS22, PSAT1, PSMA2, PSMA3, PSMA7, PSMG1, PSRC1, PTBP1, PTGR3, PTH1R, PTMA, PTN, PUM3, PYCR1, PYCR2, PYY, RAB15, RACGAP1, RAD18, RALA, RALY, RAN, RANBP6, RANGAP1, RAPGEF1, RASGRP2, RASSF3, RBM8A, RCAN1, RCAN2, RCC2, RCN1, RCSD1, RDH11, RDH5, RECQL4, REEP6, RERGL, RFC4, RGL1, RHOC, RHPN1, RIOK1, RNF112, RNF32, RNPS1, RPL10, RPL12, RPL14, RPL21, RPL28, RPL29, RPL31, RPL32, RPL36, RPL36A, RPL37A, RPL39, RPL8, RPN2, RPS10, RPS15, RPS18, RPS2, RPS6, RPS6KA5, RPS7, RPSA, RPUSD1, RRM2, RRP1, RRP12, RRP1B, RRP9, RSRC1, RTKN2, RUNDC3B, RUNX1, RUVBL1, RXRG, S100A11, S100A9, S100P, SALL4, SAMD9, SAPCD2, SAXO5, SBNO2, SCARA5, SCGN, SCN3A, SCNN1B, SCRIB, SCUBE2, SDAD1, SDR16C5, SECTM1, SELENOP, SEMA3D, SEMA6A, SEMA6D, SERBP1, SET, SETBP1, SFMBT1, SFRP1, SH3BP4, SHB, SHMT2, SHROOM4, SI, SIGLEC1, SIGMAR1, SINHCAF, SKA3, SKIL, SLBP, SLC10A3, SLC12A2, SLC12A8, SLC15A1, SLC17A4, SLC17A7, SLC17A9, SLC1A1, SLC1A5, SLC25A20, SLC25A23, SLC26A2, SLC26A3, SLC2A10, SLC35B2, SLC46A3, SLC4A11, SLC4A4, SLC51B, SLC52A2, SLC6A19, SLC6A20, SLC6A6, SLC75A1, SLC7A1, SLC7A11, SLC7A5, SLC9A1, SLC9A9, SLCO2A1, SLCO4A1, SLFN13, SMAD4, SMARCA4, SMARCC1, SMC4, SMCHD1, SMPD1, SND1, SNRPC, SNRPE, SNTB1, SOX4, SOX9, SP5, SPOCK2, SPON1, SPOUT1, SPTBN2, SQLE, SRM, SRMS, SRP72, SRPRB, SRPX, SSB, ST7, STAB1, STAB2, STC2, STIM1, STK31, STMN1, STRA6, STT3A, SUCO, SULT1A2, SULT2B1, SYNJ2BP, SYNPO, SYT7, TACC3, TACSTD2, TAGLN2, TARP, TBC1D10A, TBL2, TCF21, TCF3, TCN2, TCOF1, TDP1, TDRD10, TEAD4, TEF, TELO2, TENM1, TFF1, TGFBI, TGIF1, TIMM21, TIMM8A, TKT, TM6SF2, TM9SF4, TMCC3, TMEM132A, TMEM209, TMEM220, TMEM260, TMEM37, TMEM39A, TMEM41A, TMIGD1, TMPRSS3, TMT1A, TNFRSF11B, TNXB, TOM1L2, TOMM20, TOMM6, TOP2A, TOPBP1, TP53INP2, TP53RK, TPX2, TRANK1, TRAP1, TRIB3, TRIM16, TRIM27, TRMT1, TRNT1, TRPM2, TRPM6, TRPV3, TSPAN7, TTI1, TTYH3, TUBA4A, TXNIP, U2SURP, UBA2, UBAP2, UBD, UBE2C, UBE2S, UBE2T, UGP2, UHRF1, UQCRFS1, URB1, URB2, USP2, USP31, USP39, USP6NL, USPL1, UTP20, VAMP2, VARS1, VAT1L, VSIR, VSNL1, VWA2, WDHD1, WDR4, WDR43, WDR62, WDR72, WDR74, WDR75, WDR77, WIPF1, WNT2, XKRX, XPO5, XPOT, YARS1, YTHDF1, ZEB2, ZER1, ZMIZ2, ZNF175, ZNF219, ZNF256, ZNF367, ZNF536, ZNF575, ZNF593, ZNF598, ZP3, ZPR1, ZWINT, ZZEF1
Column: 13148_2018_458_MOESM1_ESM.xlsx-Table_S8-Unnamed_3
Caption: recruited for this study. The characteristics of these patients are summarized in Additional file **1**  Table S1. The basic characteristics of six patients of colorectal cancer. Table S2. Summary of MeDIP-seq and hMeDIP-seq data production. Table S3. Pearson's product-moment correlation for the levels of DNA methylation and DNA hydroxymethylation with the elements in chromosome. Table S4. Differentially methylated regions (DMRs) in promoters. Table S5. Differentially hydroxymethylated regions (DhMRs) in promoters. Table S6. The top 10 pathways enriched in DMRs, DhMRs and DEG. Table S7. Summary of RNA-seq data production. Table S8. Differentially expressed genes (DEGs) in 6 pairs of samples. Table S9. The list of 7 genes of which DEGs contained both DMRs and DhMRs. (XLSX 2853 kb)

Genes (7): AHCYL2, BIRC3, CHL1, HADHB, HIGD1A, IL11RA, SEMA6D
Column: 13148_2018_458_MOESM1_ESM.xlsx-Table_S9-Table_S9_The_list_of_7_genes_of_which_DEGs_contained_both_DMRs_and_DhMRs

Paper: PMC5833094
